Gene lists read by software from the paper's tables and supplementary files (Rummagene). Names were converted to human gene symbols, whatever the organism studied; row order is not kept.

Genes (16): ACOXL ALPK2 BATF CD52 CDK1 CHD7 IL22RA2 IL6 IL6ST ITK NAB1 NDUFV1 PGS1 RAD52 STRADB TIAM2
Column: 41467_2025_Article_58310.nxml-Table_1-Nearest_gene

Genes (16): ALPK2 ANK3 ANKRD55 BATF BCL2L11 CHD7 GLS GSTP1 IL22RA2 ITK PPIL3 SCAF8 SOCS3 STEAP1B UBXN11 WNK1
Column: 41467_2025_Article_58310.nxml-Table_1-OpenTargets_V2G

Genes (15): C1orf54 CD52 CIART ECM1 FLG FLG2 HRNR LCE5A MRPS21 PLOD1 RERE RUNX3 TARS2 UBXN11 ZNF593
Column: 41467_2025_58310_MOESM1_ESM.pdf-1-ENO1

Genes (48): ACOXL BATF3 BBS12 BCL2L11 BHLHE40 BLTP1 CAPSL CD207 CD84 CDC42SE2 CSF2 D2HGDH FASLG FNIP1 FOSL2 FOXP1 IL13 IL18R1 IL18RAP IL1R1 IL3 IL33R IL36A IL36G IL37 IL4 IL5 IL6R INPP5D KIF3A OTULINL PDCD1 PEX13 PPIL3 PUS10 RAD50 REL SATB1 SHE SLAMF6 SLC25A46 SLC9A4 STRADB TDRD10 TNFSF18 TNFSF4 TRAK2 UGT3A1
Column: 41467_2025_58310_MOESM1_ESM.pdf-2-TCHH

Genes (157): ACOXL ACTL9 ADO AGO2 ALPK2 ANK3 AP5B1 ARRDC1 BACH2 BATF BATF3 BBS12 BCL2L11 BHLHE40 BLTP1 C1orf54 C2 CAPSL CCDC32 CD207 CD52 CD84 CDC42SE2 CHAC1 CHD7 CIART CLEC16A CRAT CREB5 CSF2 CSF2RB D2HGDH ECM1 EFEMP2 EHBP1L1 EHMT2 EMSY ETS1 EXOC2 FADS1 FAM177A1 FASLG FEN1 FGFR4 FLG FLG2 FNIP1 FOSL2 FOXP1 GATA3 GMEB2 GPR18 GSTP1 HELZ2 HRNR IL13 IL18R1 IL18RAP IL1R1 IL22 IL26 IL2RA IL2RB IL3 IL33R IL36A IL36G IL37 IL4 IL5 IL6R INPP5D ITK KDELR2 KIF3A LCE5A LIME1 LRRC32 MAP3K14 MDM2 MICB MMP3 MRPS21 NAALADL1 NCF4 NDFIP1 NDUFV1 NFKBIL1 NOTCH4 NSMCE1 OR9K2 OTULINL OVOL1 PACS1 PARK7 PDCD1 PEX13 PLOD1 PLXNC1 PPIL3 PPP2R3C PRR5L PTK2 PTP4A3 PTPA PUS10 RAD50 RAPGEF6 REL RELA RERE RGS14 RNASEH2C RORA RORC RTEL1 RUNX3 SATB1 SHE SIPA1 SLAMF6 SLC22A4 SLC25A46 SLC2A4RG SLC9A4 SOCS1 SRP54 STAT3 STAT5A STAT5B STAT6 STMN3 STRADB TAGAP TARS2 TCHH TDRD10 THAP12 TMEM258 TNFRSF6B TNFSF18 TNFSF4 TNP2 TNXB TOP6BL TRAF3 TRAK2 TRIB1 UBAC2 UBXN11 UGT3A1 ZBTB10 ZBTB46 ZFYVE19 ZGPAT ZNF593 ZNF652
Column: 41467_2025_58310_MOESM1_ESM.pdf-3-ENO1

Genes (20): ANK3 AQP3 CEBPA CHRAC1 CLIP1 COXFA4L2 GRID2IP IL2RB KIAA2013 LMAN2 MRPL49 NAB1 PCDH1 RGS14 RORA RTF1 SCAMP3 SLC2A4RG WNK1 ZFYVE21
Column: 41467_2025_58310_MOESM1_ESM.pdf-26-Pathway

Genes (89): ACTL9 ADO AHI1 ALPK2 ANK3 ANKRD55 AQP7 ARRDC1 BACH2 BATF BCAS1 BCL2L11 BHLHE40 BLTP1 CA14 CCR4 CCR7 CD84 CEBPG CHD7 CLEC16A CLEC4F CREB5 CSF2RB CYP24A1 DDX6 EFEMP2 ETS1 EXOC2 FADS2 FAM177A1 FOSL2 FOXP1 GATA3 GLS GNGT2 GSTM3 GSTP1 HLA-DRB1 ID2 IL13 IL1B IL22RA2 IL2RA IL33R IL6R IL7R INPP5D ITK KDELR2 KISS1R LRRC32 MAP3K14 MERTK MFN2 MMP3 NDFIP1 NLRP10 NSMCE1 NUSAP1 PLXNC1 PPIL3 PRR5L PTK2 PTPA RAB5C RERE RGS14 RMP64 RORA RSPH3 RTEL1 RUNX3 SANBR SATB1 SAXO6 SCAF8 SIK3 SOCS3 SPMIP7 SPSB1 STAT6 TATDN3 TRAF3 TRIB1 UBAC2 UBXN11 WNK1 ZBTB10
Column: 41467_2025_58310_MOESM5_ESM.xlsx-Sheet1-Unnamed_13

Genes (98): ACOXL ACTL9 ADO AGO2 AHI1 ALPK2 ANAPC1 APOA1 AQP3 ARFRP1 ARID3A ARRDC1 ATG16L1 BACH2 BATF BATF3 BCAS1 BHLHE40 BLTP1 CCDC80 CCR4 CD207 CD52 CDK1 CHD7 CIART CREB5 CSF2RB CXCR5 CYP24A1 DAGLB EPS8L3 ETS1 FASLG FEN1 FLG FOSL2 FOXP1 GAL3ST2 GATA3 GPR183 HLA-DRB1 ID2 IL13 IL22 IL22RA2 IL2RA IL31 IL37 IL6 IL6ST IL7R IRF4 ITK ITPKA LRP1 LRRC32 MIIP MMP3 NAB1 NDFIP1 NDUFV1 NLRP10 NSMCE1 OR9K2 OTULIN OVOL1 PGS1 PLXNC1 PRKCQ PRORP PRR5L PTPA RAD52 REL RERE RGS14 RORA RUNX3 SATB1 SHE SLAMF6 SLC25A46 SLC7A10 SLC9A4 SMARCE1 SOCS1 SPATA32 SPMIP7 SPSB1 STAT3 STRADB TAGAP TIAM2 TRAF3 TRIB1 ZBTB10 ZNF652
Column: 41467_2025_58310_MOESM5_ESM.xlsx-Sheet1-Unnamed_14

Genes (37): ADO AHI1 APH1A BACH2 BATF BHLHE40 CD207 CREB5 ETS1 EXOC2 FOSL2 FOXP1 GATA3 GLB1 H6PD IL22RA2 IL6R INPP5D ITK MAP3K14 MLXIP NAB1 NSMCE1 OTULINL PLXNC1 PRKCQ RGS14 RORA RORC RUNX3 SIK3 SLAMF1 TAGAP TNFRSF8 TRAF3 TRIB1 ZBTB10
Column: 41467_2025_58310_MOESM5_ESM.xlsx-Sheet1-Unnamed_15

Genes (28): ACOXL ALPK2 ARID3A BACH2 BATF3 CREB5 CSF2RB DDX6 ETS1 FOSL2 FOXP1 IL22 NAB1 NDFIP1 PLXNC1 PRR5L PTPA RERE RUNX3 SATB1 SCAF8 SLAMF1 STAT6 TNFSF4 TRAF3 WNK1 ZNF365 ZNF652
Column: 41467_2025_58310_MOESM5_ESM.xlsx-Sheet1-Unnamed_16

Genes (18): AP5B1 CD63 CGN FLG HELZ2 HRNR IL33R IL7R LCE1D RTEL1 SIK3 SLC22A4 SLC2A4RG SPMIP7 TCHH TESPA1 THEM5 TNP2
Column: 41467_2025_58310_MOESM7_ESM.xlsx-Sheet1-Unnamed_5

Genes (19): AP5B1 CD63 CGN FLG HELZ2 HRNR IL33R IL7R LCE1D RTP5 SIK3 SLC22A4 SLC2A4RG SPMIP7 TCHH TESPA1 THEM5 TNFRSF6B TNP2
Column: 41467_2025_58310_MOESM7_ESM.xlsx-Sheet1-Unnamed_10

Genes (260): ACER3 ACOXL ADAD1 AGO2 AHI1 ALDH8A1 ALPK2 AMN ANK3 ANKRD54 ANKRD55 AP5B1 AQP3 AQP7 ARFRP1 ARID3A ATF7IP2 ATG4B ATP8B2 B3GAT3 BACH2 BAG1 BATF BBS1 BCAS1 BCL2L11 BHLHE40 BSG C1orf54 CA14 CAMK4 CAPSL CASQ1 CAVIN1 CCDC32 CCR7 CD200R1 CD207 CD52 CD84 CDC42BPB CEBPA CEP85 CHP1 CHRAC1 CIART CLEC16A CLIP1 CLYBL COA8 COXFA4L2 CRAT CREB5 CSF2 CSF2RB CTSS CXCR5 CYP24A1 D2HGDH DAGLA DCTN2 DDX6 DGAT2 DNAJC17 DNM1 DOLPP1 DSCAML1 DTYMK DYNC1H1 DYNC2H1 ECM1 EFEMP2 EGR2 EHBP1L1 EIF3D EMSY ENO1 ETS1 FADS1 FADS2 FADS3 FAM177A1 FAM240C FEN1 FGFR4 FMNL1 FOSL2 GAL3ST2 GDF9 GLB1 GLS GNGT2 GPN1 GPR107 GPR18 GPR183 GRID2IP GTPBP8 H6PD HELZ2 IL13 IL15RA IL18R1 IL18RAP IL1A IL1R1 IL22 IL22RA2 IL2RA IL2RB IL33R IL36G IL36R IL4R IL6R IL6ST IL7R ING5 INPP5D INTS15 ITK ITPKA KANSL1 KDELR2 KDM8 KIAA2013 KIF3A LIME1 LMAN2 LMBRD2 LRRC32 LRRC43 LTK MAP3K14 MAPT MASP2 MDM2 MFN2 MIIP MLXIP MMP12 MMP3 MPZL3 MRPL49 MRPS21 MUS81 MXD3 MYRF NAALADL1 NAB1 NADK2 NAGK NCF4 NDFIP1 NDUFS2 NEU4 NHLH1 NMT1 NOL6 NOP16 NSD1 NSMCE1 NUP107 NUP210L NUSAP1 OIP5 OVOL1 P4HA2 PARK7 PAX8 PCDH1 PCSK7 PDCD1 PDE7B PEPD PEX13 PHLDB1 PHOSPHO1 PIP5K1A PLEKHM1 PLEKHO1 PLOD1 PLXNC1 PPP2R3C PRKCQ PRORP PSD4 PSMA6 PSME3 PTK2 PTP4A3 PTPA PUS10 RAB3IL1 RABGAP1L RAD52 RBM17 RCAN3 REL RERE RGS14 RMP64 RORA RPRD2 RTEL1 RTF1 RUNX3 SATB1 SCAF8 SCAMP3 SET SH3BGRL3 SHE SIDT2 SIK3 SIPA1 SLC22A5 SLC25A45 SLC27A3 SLC2A4RG SLC2A5 SLC35B1 SLC9A4 SMARCE1 SNAP23 SPMIP7 SPSB1 SRP54 STAT3 STAT5A STMN3 TARS2 TDRD10 TGFA TM9SF2 TMEM232 TMEM258 TNFRSF6B TNFRSF8 TNFSF18 TNFSF4 TOP2A TRAF3 TRAK2 UBAC2 UBXN11 VAX2 WNK1 ZBTB10 ZBTB46 ZDHHC4 ZFYVE19 ZFYVE21 ZGPAT ZNF346 ZNF385C ZNF562 ZNF593 ZNF652 ZNF839
Column: 41467_2025_58310_MOESM9_ESM.xlsx-Sheet1-Unnamed_2

Genes (424): ABHD16B ACER3 ACOXL ACSL6 ACTL9 ADAD1 ADO AGER AGO2 AGPAT1 AHI1 ALDH8A1 ALPK2 AMN ANAPC1 ANK3 ANKRD54 ANKRD55 AP5B1 APH1A APOA1 AQP3 AQP7 ARFRP1 ARID3A ARRDC1 ATF6B ATF7IP2 ATG16L1 ATG4B ATP8B2 BACH2 BAG1 BATF BATF3 BBS1 BBS12 BCAS1 BCL2L11 BHLHE40 BLTP1 C1orf54 C2 C6orf15 CA14 CAMK4 CAPSL CASQ1 CAVIN1 CCDC32 CCDC80 CCHCR1 CCNI2 CCR4 CCR7 CD200R1 CD207 CD52 CD63 CD84 CDC42BPB CDC42SE2 CDK1 CEBPA CEBPG CEP85 CFL1 CGN CHAC1 CHD7 CHP1 CHRAC1 CIART CLEC16A CLEC4F CLIP1 CNTNAP1 COA8 COMMD9 COPA COXFA4L2 CRAT CRCT1 CREB5 CSF2 CSF2RB CTSF CTSS CXCR5 CYP21A2 CYP24A1 D2HGDH DAGLA DAGLB DCTN2 DDX39B DDX6 DEXI DGAT2 DNAJC17 DNM1 DOLPP1 DSCAML1 DTYMK DXO DYNC1H1 DYNC2H1 ECM1 EFEMP2 EGFL8 EHBP1L1 EHMT2 EIF3D EMSY ENO1 EPS8L3 ETS1 EXOC2 FADS1 FADS2 FADS3 FAM177A1 FAM240C FASLG FEN1 FGFR4 FIBP FKBPL FLG FLG2 FLVCR2 FMNL1 FNIP1 FOSL2 FOXP1 GAL3ST2 GATA3 GDF9 GLB1 GLS GMEB2 GNGT2 GPN1 GPR107 GPR18 GPR183 GPSM3 GRID2IP GSTM3 GSTP1 GTPBP8 H6PD HELZ2 HLA-B HLA-DMA HLA-DOB HLA-DQA1 HLA-DRA HLA-DRB1 HRNR HSPA1L ID2 IER5L IL13 IL15RA IL18R1 IL18RAP IL1A IL1B IL1R1 IL2 IL21 IL22 IL22RA2 IL26 IL2RA IL2RB IL3 IL31 IL33R IL36A IL36G IL36R IL37 IL4 IL4R IL5 IL6 IL6R IL6ST IL7R ING5 INPP5D INTS15 IRF4 ITK ITPKA KANSL1 KAT5 KDELR2 KDM8 KIAA2013 KIF3A KISS1R KPRP KRT222 LCE1C LCE1D LCE5A LIME1 LKAAEAR1 LMAN2 LMBRD2 LRP1 LRRC32 LSM2 LST1 LTK MAP3K11 MAP3K14 MAPT MASP2 MDM2 MEIKIN MERTK MFN2 MICA MICB MIIP MLXIP MMP12 MMP3 MRPL49 MRPS21 MUS81 MXD3 MYRF NAALADL1 NAB1 NADK2 NAGK NCF4 NCR3 NCSTN NDFIP1 NDUFS2 NDUFV1 NELFE NEU4 NFKBIL1 NHLH1 NLRP10 NMT1 NOL6 NOP16 NOTCH4 NSMCE1 NUP107 NUP210L NUSAP1 OIP5 OPRL1 OR9K2 OTULIN OTULINL OVOL1 P4HA2 PACS1 PAFAH1B2 PARK7 PAX8 PBX2 PCDH1 PCNX3 PCSK7 PDCD1 PDE7B PDLIM4 PEPD PEX13 PGS1 PHLDB1 PHOSPHO1 PIP5K1A PLEKHM1 PLEKHO1 PLOD1 PLXNC1 POU5F1 PPIL3 PPP2R3C PPT2 PRELID1 PRKCQ PRORP PRPF3 PRR5L PRRT1 PSD4 PSMA6 PSME3 PSORS1C2 PTK2 PTP4A3 PTPA PUS10 RAB1B RAB3IL1 RAB5C RABGAP1L RAD50 RAD52 RAPGEF6 RBM17 RCAN3 REL RELA RERE RGS14 RMI2 RMP64 RNASEH2C RNF5 RORA RORC RPRD2 RSPH3 RTEL1 RTF1 RTP5 RUNX3 S100A11 SANBR SATB1 SAXO6 SCAF8 SCAMP3 SEPTIN8 SET SH3BGRL3 SHE SIDT2 SIK3 SIPA1 SKIC2 SLAMF1 SLAMF6 SLC22A4 SLC22A5 SLC25A45 SLC25A46 SLC27A3 SLC2A4RG SLC34A1 SLC35B1 SLC7A10 SLC9A4 SMARCE1 SNAP23 SNX32 SOCS1 SOCS3 SPATA32 SPEF2 SPMIP7 SPRR2E SPRR2F SPSB1 SRP54 ST3GAL3 STAT3 STAT5A STAT5B STAT6 STEAP1B STMN3 STRADB TAGAP TARS2 TATDN3 TBC1D5 TCF19 TCHH TDRD10 TESPA1 THAP12 THEM5 TIAM2 TM9SF2 TMEM232 TMEM258 TMPPE TNF TNFRSF6B TNFRSF8 TNFSF18 TNFSF4 TNP2 TNXB TOP2A TOP6BL TRAF3 TRAK2 TRIB1 TSBP1 UBAC2 UBXN11 UCKL1 UGT3A1 WHR1 WNK1 ZBTB10 ZBTB46 ZDHHC4 ZFYVE19 ZFYVE21 ZGPAT ZNF346 ZNF365 ZNF385C ZNF562 ZNF593 ZNF652 ZNF839
Column: 41467_2025_58310_MOESM10_ESM.xlsx-Sheet1-Unnamed_1

Genes (16): CD200R1 DOK2 DUSP1 FLG IL13 IL33R IL4R IL6R JAK1 JAK2 LRRC32 NOTCH4 RPTN SLC9A4 TNXB TYK2
Column: 41467_2025_58310_MOESM14_ESM.xlsx-Sheet1-Supplemental_Table_12_Coding_Variants_reported_to_be_associated_with_AD_in_literature

Genes (5): ANK3 AQP3 CEBPA RGS14 RORA
Column: 41467_2025_58310_MOESM18_ESM.pdf-13-Gene_name

Paper: PMC11958703
